Source: Rummagene, which extracts columns of genes from supplementary tables. Genes are given as human symbols even where the study used another organism, and not in the table's order.

Genes (7): CD14 CD68 CD86 GAPDH IL10 IL6 MRC1
Column: jat-23-1212.nxml--Gene
Caption: **Supplementary Table 1**  Primer sequences for quantitative real-time PCRGAPDHTNF-αIL-6IL-10CD14CD16CD68MHC-IICD86CD206Dectin-1

Paper: PMC5098921
